Paper: PMC9253728 (part 1 of 2)
Gene lists read by software from the paper's tables and supplementary files (Rummagene). Names were converted to human gene symbols, whatever the organism studied; row order is not kept.

Column: mmc2.xlsx-Annotation_Combine-Gene_name
Caption: 2021. This led to the identification of 2375 high-confidence Kla sites in 1014 proteins (**Table S1**)  Table S1. Lactylated proteins and identified modification sites in AGS cells, related to Figure 1
Genes (1054): AACS ABCE1 ABCF1 ACIN1 ACTB ACTBL2 ACTN1 ACTN4 ACTR2 ADAM32 ADAR ADISSP ADK ADNP AFF4 AGFG1 AGFG2 AHCTF1 AHCYL1 AHNAK AHNAK2 AHSA1 AKAP8L AKR1B1 ALDOA ALDOC ALYREF ANLN ANP32E ANXA1 ANXA5 AP1B1 APEX1 APIP ARCN1 ARFGAP1 ARHGAP5 ARHGDIA ARHGEF16 ARID3A ARL2 ARL3 ARL6IP4 ARMC1 ARPC1B ARPC2 ARPC5 ARPIN ARPP19 ASS1 ATF1 ATP5F1A ATP5F1B ATP5PB ATRIP ATRX BAG1 BAG2 BBX BCL9L BCLAF1 BIN1 BMS1 BOD1L1 BPTF BRD2 BRD3 BRD4 BRIX1 BRPF1 BTF3 BTF3L4 BUD13 C11orf98 C19orf33 C19orf53 C1orf198 C1orf52 C9orf78 CACYBP CALD1 CALR CANX CAP1 CAPZA1 CAPZA2 CAPZB CAST CBFB CBX3 CBX5 CBX6 CCDC124 CCDC171 CCDC6 CCDC86 CCNA2 CCNB1 CCNT1 CCT2 CCT3 CCT4 CCT5 CCT6A CCT7 CCT8 CD2BP2 CDA CDC5L CDC73 CDK11B CDK13 CDK7 CDKN2AIP CDV3 CDYL CEBPZ CENPV CEP290 CFAP20 CFDP1 CFL1 CFL2 CHAMP1 CHD1 CHD3 CHD4 CHD8 CHD9 CHMP4B CHORDC1 CHRAC1 CHTOP CIAPIN1 CLASRP CLINT1 CLIP1 CLTA CLTC CLTCL1 CMSS1 CMTR1 CNBP CNN2 CNN3 CNOT12 COIL COPA COPZ1 CORO1C COTL1 CPLANE1 CPS1 CPSF1 CPSF2 CREB1 CREBBP CRIP2 CRIPT CRTC3 CSDE1 CSRP1 CSRP2 CTBP2 CTCF CTDSPL2 CTNND1 CTR9 CTTN CUL4B CWC15 CWC27 DAP DCAF1 DCPS DCUN1D5 DDB2 DDX1 DDX17 DDX18 DDX21 DDX23 DDX24 DDX39A DDX39B DDX3X DDX42 DDX46 DDX47 DDX5 DDX50 DDX52 DDX59 DEK DFFA DHX15 DHX16 DHX36 DHX37 DHX38 DHX9 DIAPH1 DIDO1 DIS3 DKC1 DLGAP4 DNAJA1 DNAJA2 DNAJC17 DNAJC8 DNMT1 DNTTIP1 DPF2 DPYSL2 DR1 DRG2 DSN1 DSTN EAF1 EAPP EBNA1BP2 ECHDC1 ECPAS EDF1 EEF1A1 EEF1B2 EEF1D EEF1G EEF2 EEFSEC EFHD2 EHMT1 EHMT2 EIF2A EIF2B3 EIF2S1 EIF2S2 EIF3D EIF3E EIF3G EIF3J EIF4A1 EIF4A3 EIF4B EIF4G1 EIF4G2 EIF4G3 EIF4H EIF5 EIF5A2 EIF5AL1 ELAVL1 ELOA EMD EMG1 ENO1 ENSA EP400 EPRS1 ERCC5 ERCC6 ERF ETF1 EZR FAM227B FAM50A FANCD2 FEN1 FH FIP1L1 FKBP3 FLNA FLNB FLNC FLYWCH2 FNBP4 FOXJ3 FOXK2 FRG1 FSCN1 FTSJ3 FUBP1 FUS FUT1 GABPA GAPDH GATAD2A GATAD2B GCLM GCN1 GEMIN5 GIPC1 GIPC3 GLE1 GMFB GMNN GMPS GNL3 GOLPH3L GPATCH4 GPATCH8 GPKOW GPRC5A GSE1 GSPT2 GTF2E1 GTF2E2 GTF2F1 GTF2I GTF3C1 GTF3C4 H1-10 H1-3 H1-4 H2AJ H2AX H2AZ1 H2BC1 H2BC12L H2BC13 H2BC15 H2BC18 H2BC21 H2BC5 H2BC9 H3-3A H3-4 H3-7 H4C1 H4C7 HAT1 HAUS8 HCFC1 HDAC1 HDAC2 HDAC7 HDGF HDGFL2 HDLBP HEATR3 HELLS HEXIM1 HINT1 HLTF HMBS HMG20B HMGA1 HMGB1 HMGB2 HMGB3 HMGN1 HMGN2 HMGN3 HMGN4 HNRNPA0 HNRNPA1 HNRNPA2B1 HNRNPAB HNRNPC HNRNPCL4 HNRNPD HNRNPDL HNRNPF HNRNPH2 HNRNPK HNRNPL HNRNPLL HNRNPM HNRNPR HNRNPU HSP90AA1 HSP90AB1 HSP90B1 HSPA1A HSPA2 HSPA4 HSPA4L HSPA5 HSPA8 HSPA9 HSPD1 HSPE1 HSPH1 HTATSF1 HUWE1 IFI16 IK ILF3 ILKAP INIP INPPL1 INTS12 INTS4 IPO8 IQGAP1 IQGAP2 IRF2 IRF2BP2 IWS1 JMJD1C JPT1 JUNB KARS1 KAT7 KBTBD2 KDM3B KDM5C KHDC4 KHDRBS1 KHSRP KIAA1143 KIF2A KIF2C KIF4A KMT2A KNL1 KPNA1 KPNA3 KPNA4 KPNA6 KRR1 KRT18 KYNU LARP1 LARS1 LAS1L LASP1 LCP1 LDHA LDHAL6A LDHB LIG1 LMNA LMNB2 LMO7 LPP LRIF1 LRRC59 LUC7L MACROH2A1 MAGED2 MAGOHB MAP2K6 MAP4 MAPRE1 MATR3 MBD2 MBD3 MBD4 MCM3 MCRIP2 MDC1 MDH1 MDH2 MECP2 MED1 MED27 MEF2D METTL1 METTL5 MFAP1 MGA MGST3 MIDEAS MINAR2 MISP MKI67 MLH1 MLLT1 MNAT1 MORC2 MORF4L1 MPHOSPH6 MPHOSPH8 MRTO4 MSH2 MSH6 MSL1 MSN MTA2 MTA3 MTREX MYBBP1A MYG1 MYH9 NAB2 NACA NAMPT NAP1L1 NAP1L4 NASP NAT10 NCAPG NCAPH NCBP1 NCK1 NCK2 NCOR1 NCOR2 NDC80 NECAP1 NEDD8 NELFA NELFE NFAT5 NFATC2IP NFIA NFIC NFYA NHEJ1 NHLRC2 NHP2 NIFK NIPBL NKAP NKTR NME1 NOC2L NOC3L NOL7 NOLC1 NONO NOP2 NOP56 NOP58 NOSIP NPM1 NSD2 NSFL1C NSRP1 NSUN2 NT5DC1 NUB1 NUCKS1 NUCLEOLIN NUDT21 NUFIP2 NUMA1 NUP133 NUP155 NUP98 NUS1 NVL OGA OGT OLA1 ORC2 ORC6 PABPC1 PABPC4 PABPN1 PACS1 PAF1 PAFAH1B1 PAGE1 PAICS PAIP1 PAK1IP1 PAK2 PALLD PALM2AKAP2 PAPOLA PARK7 PARP1 PAXX PBK PCBP1 PCBP2 PCBP3 PCMT1 PCNP PCYT1A PDAP1 PDCD5 PDIA3 PDLIM1 PDLIM5 PDLIM7 PDS5A PDS5B PELP1 PES1 PFDN5 PFKL PFKM PFKP PFN1 PGAM1 PGK1 PGK2 PHAX PHC3 PHF10 PHF20L1 PHF23 PHF3 PHF6 PHIP PHRF1 PIP4K2C PKM PKN1 PKN2 PLA2G4A PLEC PLIN3 PLRG1 PLS3 PML PNN POLA1 POLA2 POLD2 POLD3 POLE4 POLR1G POM121C PPHLN1 PPIA PPIB PPIG PPIL4 PPL PPM1G PPME1 PPP1CA PPP1CB PPP1CC PPP1R12A PPP1R13L PPP1R14A PPP1R14B PPP1R2 PPP1R8 PPP2R2A PPP2R5D PPP4R3A PPWD1 PQBP1 PRC1 PRCC PRDM16 PRDX1 PRDX2 PRDX6 PRKDC PRKRIP1 PRP4K PRPF19 PRPF3 PRPF31 PRPF38A PRPF38B PRPF4 PRPF8 PRR12 PRRC2A PSIP1 PSMA1 PSMA8 PSMC1 PSMC3 PSMD11 PSMD12 PSMD3 PSMD9 PSME2 PSME3IP1 PSPC1 PTBP1 PTBP3 PTMA PTMS PTPN2 PUF60 PUM3 PWP2 PWWP2B QRICH1 QSER1 RAB1A RACGAP1 RAI1 RALY RALYL RAN RANBP1 RANBP2 RARS1 RBBP5 RBBP6 RBM10 RBM14 RBM15 RBM17 RBM22 RBM25 RBM26 RBM27 RBM28 RBM33 RBM5 RBMX RBMXL1 RCC2 RCOR1 RCOR3 RECQL REXO2 RFC1 RFC4 RFX5 RGPD1 RGS10 RLF RMI1 RNASEH2B RNF113A RNF40 RNMT RNPS1 RPA1 RPL10A RPL11 RPL12 RPL13 RPL13A RPL14 RPL17 RPL18 RPL18A RPL19 RPL22 RPL22L1 RPL23 RPL23A RPL24 RPL26L1 RPL27 RPL27A RPL28 RPL29 RPL3 RPL30 RPL31 RPL32 RPL34 RPL35 RPL35A RPL37 RPL4 RPL5 RPL6 RPL7 RPL7A RPL8 RPL9 RPLP2 RPP38 RPRD2 RPS10 RPS11 RPS12 RPS14 RPS15A RPS16 RPS17 RPS19 RPS2 RPS20 RPS21 RPS23 RPS24 RPS25 RPS27A RPS28 RPS29 RPS3 RPS3A RPS4X RPS5 RPS6 RPS6KA4 RPS7 RPS9 RPSA RPUSD2 RRP15 RRP1B RRP8 RRP9 RRS1 RSF1 RSL1D1 RSL24D1 RSRC2 RTF1 RTF2 RUVBL2 RWDD4 RYBP S100A10 S100A11 S100A4 S100A6 SAE1 SAFB SAFB2 SAMD11 SAP130 SAP30BP SARNP SART1 SART3 SBDS SCAF1 SCAF11 SCAMP3 SCYL1 SEC16A SEC61B SELENOH SENP3 SEPTIN9 SERBP1 SERPINH1 SET SETD2 SETSIP SF1 SF3A1 SF3A2 SF3A3 SF3B1 SF3B2 SFPQ SH3GL1 SH3GL2 SH3GL3 SH3GLB2 SHOC2 SIN3A SLC25A4 SLC25A5 SLC25A6 SLC27A4 SLC3A2 SLC4A1AP SLK SLTM SLU7 SMARCA5 SMARCAD1 SMARCC1 SMARCD1 SMC3 SMC5 SMCHD1 SMN1 SNF8 SNRNP40 SNRNP70 SNRPA SNRPA1 SNRPB2 SNW1 SNX6 SNX9 SOCS5 SON SPAG7 SPART SPDL1 SPEN SPIN1 SPTAN1 SRBD1 SREK1 SRP14 SRPRA SRRM1 SRRM2 SRSF1 SRSF5 SRSF6 SRSF7 SRSF8 SS18 SSB SSH3 STAT1 STIP1 STK38 STMN1 STMN2 STRBP STXBP2 SUB1 SUDS3 SUGP1 SUMO2 SUMO3 SUPT16H SYMPK TACC2 TADA3 TAF15 TAGLN TAGLN2 TARDBP TBCA TBL1XR1 TCF20 TCF3 TCHH TCOF1 TDP1 TEAD1 TES TFAP2A TFIP11 THOC2 THRAP3 THUMPD1 THYN1 TIMELESS TKT TKTL1 TLE3 TLK2 TLN1 TMA7 TMEM156 TMOD3 TMPO TMSB4X TOM1L1 TOP1 TOP2A TOP2B TOX4 TP53BP1 TPD52 TPD52L1 TPD52L2 TPR TPX2 TRA2A TRAPPC5 TRERF1 TRIM28 TRIM29 TRIM33 TRIM47 TRIR TRMT6 TSN TSR1 TSR2 TSSC4 TTC33 TUB TXN TXNDC9 TXNRD1 U2AF2 U2SURP UBA1 UBA52 UBE2E2 UBE2E3 UBE2M UBE2T UBR4 UBTF UCHL1 UIMC1 UNC45A USP22 USP24 USP3 USP7 UTP20 UTP3 VARS1 VCL VCP VDAC1 VDAC2 VIM VPS33B VPS72 VWA5A WAC WAPL WBP11 WDHD1 WDR12 WDR33 WDR4 WDR41 WDR43 WDR44 WDR45B WDR70 WDR77 WIZ WRNIP1 XAB2 XPC XPO5 XRCC1 XRCC5 XRCC6 YAP1 YARS1 YBX1 YBX3 YTHDC1 YWHAE YWHAG YWHAQ YWHAZ ZBTB1 ZBTB21 ZBTB7A ZBTB7B ZC3H11A ZC3H11B ZC3H14 ZC3H18 ZC3H4 ZC3H8 ZC3HAV1 ZCCHC8 ZCRB1 ZFAND6 ZFC3H1 ZFP91 ZFR ZHX1 ZMAT2 ZMYM4 ZMYND8 ZNF148 ZNF207 ZNF280C ZNF326 ZNF532 ZNF592 ZNF638 ZNF706 ZRANB2 ZYX

Column: mmc4.xlsx-C-VS-L_SE_JCEC_significant_anno-GeneID
Caption: site (A3SS), mutually exclusive exons (MXE), and retained intron (RI) events in AGS cells (**Table S3**)  Table S3. Differential alternative splicing events due to lactate treatment, related to Figure 4
Genes (980): AAMDC AAR2 ABCA5 ABCC2 ABCD4 ABHD14A-ACY1 ABHD18 ABHD2 ABI2 ABL1 ACAD10 ACAD8 ACADM ACADVL ACLY ACTB ACTN1 ACTR3 ADAM10 ADAM15 ADARB1 ADGRA2 ADGRB2 ADIPOR2 ADPRS ADRM1 AFMID AGBL2 AGTRAP AHSA1 AKAP9 ALDH3A2 ALDH3B1 ALDH4A1 ALG1 ALG8 ALOX5 ALPK1 AMMECR1L AMPD2 ANAPC1 ANAPC15 ANAPC16 ANAPC7 ANKRD23 ANKRD37 ANKRD52 ANKS1A ANO2 ANO4 ANO6 ANP32E ANXA2 ANXA7 AP1G2 AP3S1 APBB2 APEX2 API5 ARAP3 ARHGAP12 ARHGAP23 ARHGAP35 ARHGAP45 ARHGEF1 ARHGEF10L ARHGEF39 ARHGEF7 ARL13B ARMC8 ARMCX6 ARMH3 ARSA ASB7 ASPH ATAD5 ATE1 ATG10 ATM ATP13A2 ATP6V0B ATP6V1E2 ATP9B ATRX B4GALNT1 B4GALT4 BACH1 BAZ2B BBC3 BBS4 BBS9 BCAS3 BCAT2 BCL2L11 BCL6 BCLAF3 BDH1 BICD1 BIRC6 BLCAP BMAL2 BPNT1 BRD8 BRME1 BROX BSDC1 BTBD2 BTBD7 BTN3A3 BTRC BUB3 C1QTNF2 C21orf58 CAMTA1 CAPN15 CAPRIN2 CARD19 CARNMT1 CARS2 CBR4 CCDC125 CCDC171 CCDC43 CCDC57 CCDC77 CCDC88A CCDC91 CCNI CCT5 CCT7 CD320 CDA CDC42SE1 CDK11B CDK12 CDK20 CDK5RAP2 CDKL5 CENPS CENPT CEP164 CEP250 CEP290 CEP95 CES2 CFAP20DC CFAP410 CFL1 CFL2 CGRRF1 CHD1L CHD3 CHEK2 CHMP7 CHP1 CHURC1 CLCC1 CLHC1 CLK1 CLN6 CLPTM1 CLPTM1L CLTCL1 CMC1 CNIH4 CNOT2 CNTRL COA1 COL4A4 COL7A1 COL9A3 COMMD9 COPS6 COQ4 COQ8B COX14 COX6B1 COX7B CPAMD8 CPEB2 CPED1 CPLANE1 CPNE7 CPZ CRBN CRYZ CSE1L CSGALNACT1 CSPP1 CTBP2 CTDSPL2 CTNS CTSB CTSC CUX1 CYBB CYP20A1 DAB2 DAG1 DAGLB DBNDD2 DBNL DBT DCAF16 DCAF6 DCAF8 DCLRE1C DCTN2 DCXR DDB1 DDX10 DDX60L DENND2B DGCR2 DGKA DHRS11 DHRS4 DHX29 DHX32 DHX37 DISP1 DLAT DMAC2 DMKN DMTF1 DMXL2 DNAH14 DNAJA4 DNAJC13 DNAJC16 DNMT3B DPH7 DPP9 DPY19L4 DTX2 DTYMK DUS4L EBP ECT2 EEF2KMT EFHC1 EFNA5 EGFR EIF2A EIF3E EIF3M EIF4A1 EIF4A2 EIF4G1 EIF4G3 ELF3 ELP3 EMSY ENC1 ENDOV EPB41L1 EPS15L1 ERBB2 ERCC8 ERI3 ESAM ESRP2 ESYT2 ETV4 EXOC3L4 EXOSC7 EXOSC8 FAHD2B FAM114A1 FAM169A FAM193B FAM20B FAM3C FAM53B FAM53C FANCD2 FANCG FANCI FARP1 FASTK FBRSL1 FBXL2 FBXL5 FBXL6 FBXO28 FDFT1 FIRRM FLAD1 FLNA FLOT1 FLT3LG FLVCR1 FMC1-LUC7L2 FN3KRP FNBP1 FSTL1 FTH1 GABARAPL1 GABBR1 GABPB1 GABRB3 GABRE GAK GAL3ST1 GALE GALNT11 GAPVD1 GATAD2A GATD1 GCDH GCOM1 GET3 GGA1 GGT1 GLA GLI2 GMPPB GOLGB1 GORAB GOSR2 GPS1 GRAMD2B GSTK1 GSTM4 GSTO2 GSTP1 GSTZ1 GTF2B GTF2H2 HARS2 HDAC7 HDAC8 HEATR6 HERC4 HERPUD2 HES2 HGSNAT HIKESHI HIVEP3 HLTF HMBS HMMR HPS4 HROB HSD3B7 HSF4 IBTK ICE2 IFT56 IGFN1 IKBKB IL15 IL18 IL31RA IL6R ILF3 IMMP1L INIP INPP5A INPPL1 INTS11 INTS3 IP6K2 IRF1 IRF7 ISCU ISOC2 ITGA6 ITGB4 JADE1 JPT2 JTB KANK1 KANSL3 KANTR KAT2A KATNA1 KCTD20 KCTD3 KDM2B KDM4A KHDC1 KHK KIAA0753 KIAA1191 KIFC3 KLHDC4 KLHL5 KRT15 KRT7 KRT8 KXD1 KYNU LARP1B LARP4 LARP7 LBX2 LCA5L LCMT1 LCORL LDAH LEPROT LEPROTL1 LETMD1 LHX6 LIAS LIN54 LINS1 LMBR1 LMCD1 LOC112694756 LPIN1 LRP5 LRRC23 LRRC28 LRRK1 LRSAM1 LSM14A LSM14B LTAP1 LUC7L LUC7L3 LYRM1 MAGEA3 MAGED1 MAGI3 MAL2 MAN2A2 MAN2C1 MAP2K2 MAP4 MAP4K3 MAPDA MAPK11 MAPK1IP1L MAPK6 MARCHF7 MCF2L MCRIP2 MED6 MEF2A METAP1 METTL26 METTL27 METTL3 METTL5 METTL6 METTL8 MFSD11 MIA3 MICU2 MIER2 MIF4GD MIPOL1 MKKS MKS1 MMP28 MMP7 MMS19 MND1 MORF4L2 MPDU1 MPP2 MPPE1 MRC2 MRI1 MRNIP MRPS6 MRRF MRTFB MTA1 MTFP1 MTHFS MTMR12 MTO1 MTRF1 MTSS2 MTX2 MUTYH MVB12A MYEOV MYL5 MYL6B MYLK MYO10 MYO9A MYOF MYPN NAAA NAB1 NAGK NANS NAPA NAV2 NBPF1 NBPF15 NBPF8 NBPF9 NCOR2 NDC80 NDOR1 NDUFAF6 NDUFS8 NELFCD NEU3 NF1 NFATC2 NFKBID NHLRC2 NINL NIP7 NOC3L NOL3 NOLC1 NOP16 NPAS2 NPHP3 NPHP4 NPIPB4 NPM2 NPRL3 NQO2 NR1H3 NR2C2 NR2F2 NSL1 NT5C2 NTHL1 NUCKS1 NUDT17 NUMB NUMBL NUP155 NUP50 NUP98 NUSAP1 NUTF2 NVL OBI1 OBSL1 ODAD2 ODF2L OLFM1 OSBPL3 OSBPL6 OXNAD1 P4HA3 PABIR3 PACSIN3 PAK4 PALS2 PAM PAM16 PAN3 PARN PARP4 PARP8 PARPBP PBX3 PCBP4 PCCA PCMTD1 PCNP PCSK6 PDCD10 PDE10A PDE9A PDLIM2 PEA15 PELI3 PEX1 PEX16 PFDN5 PGAM5 PGGHG PGPEP1 PHACTR2 PHETA1 PHF10 PHF12 PHF20 PHF21A PHF6 PHYKPL PIBF1 PIEZO1 PIGF PIGT PIGW PIK3C2A PIK3C2B PIR PKN3 PLA2G12A PLCE1 PLEKHA4 PLPP5 PLSCR1 PLXNB1 PML PMM1 PNPLA6 PNPO POFUT2 POLB POLG POLI POLK POLL POLR1A POM121 POP1 POP4 POR POT1 PPARA PPCDC PPIL3 PPOX PPP1R12A PPP1R21 PPP2R5C PPP4R3B PPRC1 PPT2 PRH1 PRKAA1 PRKCI PROSER1 PROSER2 PROSER3 PRR11 PRRC2A PRTG PRUNE1 PSMB4 PSMB5 PSMB7 PSMC2 PSMD14 PSME3IP1 PSMG1 PSORS1C1 PTGES3L PTGES3L-AARSD1 PTK2 PTMA PTPN3 PTPN4 PUM2 PXMP2 PXN QTGAL RAB23 RAB29 RABEP2 RABGAP1L RABGGTB RACGAP1 RAD51AP1 RAD54L RAI14 RALGAPB RANBP10 RANBP3 RAP1B RARG RARRES2 RBM12B RBM25 RBM39 RBM5 RBMS1 RBPMS2 RCCD1 RDH10 REPIN1 REX1BD REXO5 RHOBTB1 RNF121 RNF170 RNF185 RPAIN RPE RPL10A RPL21 RPL8 RPLP0 RPS19 RPS5 RPTOR RRM2B RSAD1 RSF1 RUSC1 RUVBL2 RWDD3 RYR2 S100PBP SAR1B SAT2 SCAF8 SCARB1 SCFD1 SCMH1 SCUBE1 SDHAF2 SEC13 SEC16A SEC22B SEC24B SEC24C SECISBP2 SELENBP1 SEMA3B SEMA3D SEPTIN2 SERF1B SERPINB6 SETD5 SETD7 SFI1 SFXN5 SH2D3A SH3GLB1 SHISA5 SIGMAR1 SIKE1 SIL1 SIN3A SIPA1L3 SIVA1 SKA3 SKP2 SLBP SLC10A3 SLC12A4 SLC16A6 SLC22A15 SLC22A3 SLC25A1 SLC25A16 SLC25A17 SLC25A22 SLC25A26 SLC25A35 SLC25A40 SLC25A43 SLC25A53 SLC26A6 SLC29A1 SLC29A2 SLC35A2 SLC35H1 SLC38A9 SLC39A14 SLC39A9 SLC46A1 SLC52A2 SLC5A5 SLC66A3 SLC6A9 SMAD2 SMAD6 SMCHD1 SMIM29 SNF8 SNRPN SNURF SON SPACA9 SPATS2 SPEG SPG7 SPIDR SPIN1 SPINK13 SPINT2 SPOCD1 SPON2 SPTBN2 SPTBN5 SRSF3 SRSF4 ST3GAL1 ST7L STAM STAT2 STK11IP STOX2 STPG1 STRIP1 STRN4 STT3A SUGP2 SUN1 SUPT5H SURF4 SYNCRIP SYT7 TAF1 TAF1A TAF1D TAF4 TAF5L TAFAZZIN TANC1 TANK TAPBP TARBP1 TATDN3 TBC1D2B TBC1D5 TBCEL TCF12 TCF25 TCIRG1 TCP11L1 TCTN1 TENT2 TEX30 TEX9 TFDP2 TFR2 THRAP3 THUMPD2 TIAL1 TICRR TIMM44 TIRAP TLE1 TLK2 TLN2 TM2D1 TMBIM4 TMBIM6 TMCC1 TMEM107 TMEM116 TMEM129 TMEM14B TMEM175 TMEM185A TMEM218 TMEM222 TMEM230 TMEM234 TMEM254 TMEM263 TMEM267 TMEM38B TMEM39B TMEM45A TMEM92 TMUB2 TNFAIP2 TNK2 TNRC6A TOB1 TOM1L2 TOMM40L TOP3A TOP3B TOP6BL TOR1AIP2 TOR2A TOR3A TPST1 TPST2 TRAPPC3 TRDMT1 TREX1 TRIP12 TRIP4 TRIQK TRMT2B TSC22D4 TSNARE1 TSPAN14 TSPAN8 TTC23 TTC3 TTYH3 TUBD1 TUFT1 TXNRD2 U2AF1L4 UBA1 UBAP2L UBE2D2 UBE2E3 UBE2G2 UBE2V1 UBLCP1 UBXN1 UBXN11 UBXN4 UBXN7 UCKL1 UGCG UGGT2 ULK3 UPF3A USP3 USP54 VAMP7 VASH1 VASP VEGFB VMP1 VPS36 VWDE WARS2 WASHC2A WBP1 WDPCP WDR54 WDR6 WDR62 WIPF2 WRNIP1 XIAP XNDC1N XPNPEP3 YBEY YIPF6 YPEL3 YTHDF3 YY1AP1 ZBTB34 ZBTB38 ZBTB41 ZDHHC21 ZDHHC6 ZER1 ZFAND5 ZFX ZFYVE27 ZKSCAN1 ZMIZ1 ZMYM4 ZNF106 ZNF121 ZNF133 ZNF138 ZNF222 ZNF232 ZNF300 ZNF320 ZNF326 ZNF33A ZNF33B ZNF343 ZNF346 ZNF395 ZNF419 ZNF431 ZNF432 ZNF438 ZNF45 ZNF484 ZNF506 ZNF530 ZNF551 ZNF565 ZNF584 ZNF615 ZNF652 ZNF696 ZNF707 ZNF75A ZNF782 ZSCAN20 ZSCAN32 ZSWIM5 ZWILCH ZYG11A ZYX ZZEF1

Column: mmc4.xlsx-C-VS-L_SE_JCEC_significant_anno-GeneSymbol
Genes (979): AAMDC AAR2 ABCA5 ABCC2 ABCD4 ABHD14A-ACY1 ABHD18 ABHD2 ABI2 ABL1 ACAD10 ACAD8 ACADM ACADVL ACLY ACTB ACTN1 ACTR3 ADAM10 ADAM15 ADARB1 ADGRA2 ADGRB2 ADIPOR2 ADPRS ADRM1 AFMID AGBL2 AGTRAP AHSA1 AKAP9 ALDH3A2 ALDH3B1 ALDH4A1 ALG1 ALG8 ALOX5 ALPK1 AMMECR1L AMPD2 ANAPC1 ANAPC15 ANAPC16 ANAPC7 ANKRD23 ANKRD37 ANKRD52 ANKS1A ANO2 ANO4 ANO6 ANP32E ANXA2 ANXA7 AP1G2 AP3S1 APBB2 APEX2 API5 ARAP3 ARHGAP12 ARHGAP23 ARHGAP35 ARHGAP45 ARHGEF1 ARHGEF10L ARHGEF39 ARHGEF7 ARL13B ARMC8 ARMCX6 ARMH3 ARSA ASB7 ASPH ATAD5 ATE1 ATG10 ATM ATP13A2 ATP6V0B ATP6V1E2 ATP9B ATRX B4GALNT1 B4GALT4 BACH1 BAZ2B BBC3 BBS4 BBS9 BCAS3 BCAT2 BCL2L11 BCL6 BCLAF3 BDH1 BICD1 BIRC6 BLCAP BMAL2 BPNT1 BRD8 BRME1 BROX BSDC1 BTBD2 BTBD7 BTN3A3 BTRC BUB3 C1QTNF2 C21orf58 CAMTA1 CAPN15 CAPRIN2 CARD19 CARNMT1 CARS2 CBR4 CCDC125 CCDC171 CCDC43 CCDC57 CCDC77 CCDC88A CCDC91 CCNI CCT5 CCT7 CD320 CDA CDC42SE1 CDK11B CDK12 CDK20 CDK5RAP2 CDKL5 CENPS CENPT CEP164 CEP250 CEP290 CEP95 CES2 CFAP20DC CFAP410 CFL1 CFL2 CGRRF1 CHD1L CHD3 CHEK2 CHMP7 CHP1 CHURC1 CLCC1 CLHC1 CLK1 CLN6 CLPTM1 CLPTM1L CLTCL1 CMC1 CNIH4 CNOT2 CNTRL COA1 COL4A4 COL7A1 COL9A3 COMMD9 COPS6 COQ4 COQ8B COX14 COX6B1 COX7B CPAMD8 CPEB2 CPED1 CPLANE1 CPNE7 CPZ CRBN CRYZ CSE1L CSGALNACT1 CSPP1 CTBP2 CTDSPL2 CTNS CTSB CTSC CUX1 CYBB CYP20A1 DAB2 DAG1 DAGLB DBNDD2 DBNL DBT DCAF16 DCAF6 DCAF8 DCLRE1C DCTN2 DCXR DDB1 DDX10 DDX60L DENND2B DGCR2 DGKA DHRS11 DHRS4 DHX29 DHX32 DHX37 DISP1 DLAT DMAC2 DMKN DMTF1 DMXL2 DNAH14 DNAJA4 DNAJC13 DNAJC16 DNMT3B DPH7 DPP9 DPY19L4 DTX2 DTYMK DUS4L EBP ECT2 EEF2KMT EFHC1 EFNA5 EGFR EIF2A EIF3E EIF3M EIF4A1 EIF4A2 EIF4G1 EIF4G3 ELF3 ELP3 EMSY ENC1 ENDOV EPB41L1 EPS15L1 ERBB2 ERCC8 ERI3 ESAM ESRP2 ESYT2 ETV4 EXOC3L4 EXOSC7 EXOSC8 FAHD2B FAM114A1 FAM169A FAM193B FAM20B FAM3C FAM53B FAM53C FANCD2 FANCG FANCI FARP1 FASTK FBRSL1 FBXL2 FBXL5 FBXL6 FBXO28 FDFT1 FIRRM FLAD1 FLNA FLOT1 FLT3LG FLVCR1 FMC1-LUC7L2 FN3KRP FNBP1 FSTL1 FTH1 GABARAPL1 GABBR1 GABPB1 GABRB3 GABRE GAK GAL3ST1 GALE GALNT11 GAPVD1 GATAD2A GATD1 GCDH GCOM1 GET3 GGA1 GGT1 GLA GLI2 GMPPB GOLGB1 GORAB GOSR2 GPS1 GRAMD2B GSTK1 GSTM4 GSTO2 GSTP1 GSTZ1 GTF2B GTF2H2 HARS2 HDAC7 HDAC8 HEATR6 HERC4 HERPUD2 HES2 HGSNAT HIKESHI HIVEP3 HLTF HMBS HMMR HPS4 HROB HSD3B7 HSF4 IBTK ICE2 IFT56 IGFN1 IKBKB IL15 IL18 IL31RA IL6R ILF3 IMMP1L INIP INPP5A INPPL1 INTS11 INTS3 IP6K2 IRF1 IRF7 ISCU ISOC2 ITGA6 ITGB4 JADE1 JPT2 JTB KANK1 KANSL3 KANTR KAT2A KATNA1 KCTD20 KCTD3 KDM2B KDM4A KHDC1 KHK KIAA0753 KIAA1191 KIFC3 KLHDC4 KLHL5 KRT15 KRT7 KRT8 KXD1 KYNU LARP1B LARP4 LARP7 LBX2 LCA5L LCMT1 LCORL LDAH LEPROT LEPROTL1 LETMD1 LHX6 LIAS LIN54 LINS1 LMBR1 LMCD1 LPIN1 LRP5 LRRC23 LRRC28 LRRK1 LRSAM1 LSM14A LSM14B LTAP1 LUC7L LUC7L3 LYRM1 MAGEA3 MAGED1 MAGI3 MAL2 MAN2A2 MAN2C1 MAP2K2 MAP4 MAP4K3 MAPDA MAPK11 MAPK1IP1L MAPK6 MARCHF7 MCF2L MCRIP2 MED6 MEF2A METAP1 METTL26 METTL27 METTL3 METTL5 METTL6 METTL8 MFSD11 MIA3 MICU2 MIER2 MIF4GD MIPOL1 MKKS MKS1 MMP28 MMP7 MMS19 MND1 MORF4L2 MPDU1 MPP2 MPPE1 MRC2 MRI1 MRNIP MRPS6 MRRF MRTFB MTA1 MTFP1 MTHFS MTMR12 MTO1 MTRF1 MTSS2 MTX2 MUTYH MVB12A MYEOV MYL5 MYL6B MYLK MYO10 MYO9A MYOF MYPN NAAA NAB1 NAGK NANS NAPA NAV2 NBPF1 NBPF15 NBPF8 NBPF9 NCOR2 NDC80 NDOR1 NDUFAF6 NDUFS8 NELFCD NEU3 NF1 NFATC2 NFKBID NHLRC2 NINL NIP7 NOC3L NOL3 NOLC1 NOP16 NPAS2 NPHP3 NPHP4 NPIPB4 NPM2 NPRL3 NQO2 NR1H3 NR2C2 NR2F2 NSL1 NT5C2 NTHL1 NUCKS1 NUDT17 NUMB NUMBL NUP155 NUP50 NUP98 NUSAP1 NUTF2 NVL OBI1 OBSL1 ODAD2 ODF2L OLFM1 OSBPL3 OSBPL6 OXNAD1 P4HA3 PABIR3 PACSIN3 PAK4 PAM PAM16 PAN3 PARN PARP4 PARP8 PARPBP PBX3 PCBP4 PCCA PCMTD1 PCNP PCSK6 PDCD10 PDE10A PDE9A PDLIM2 PEA15 PELI3 PEX1 PEX16 PFDN5 PGAM5 PGGHG PGPEP1 PHACTR2 PHETA1 PHF10 PHF12 PHF20 PHF21A PHF6 PHYKPL PIBF1 PIEZO1 PIGF PIGT PIGW PIK3C2A PIK3C2B PIR PKN3 PLA2G12A PLCE1 PLEKHA4 PLPP5 PLSCR1 PLXNB1 PML PMM1 PNPLA6 PNPO POFUT2 POLB POLG POLI POLK POLL POLR1A POM121 POP1 POP4 POR POT1 PPARA PPCDC PPIL3 PPOX PPP1R12A PPP1R21 PPP2R5C PPP4R3B PPRC1 PPT2 PRH1 PRKAA1 PRKCI PROSER1 PROSER2 PROSER3 PRR11 PRRC2A PRRC2B PRTG PRUNE1 PSMB4 PSMB5 PSMB7 PSMC2 PSMD14 PSME3IP1 PSMG1 PSORS1C1 PTGES3L PTGES3L-AARSD1 PTK2 PTMA PTPN3 PTPN4 PUM2 PXMP2 PXN QTGAL RAB23 RAB29 RABEP2 RABGAP1L RABGGTB RACGAP1 RAD51AP1 RAD54L RAI14 RALGAPB RANBP10 RANBP3 RAP1B RARG RARRES2 RBM12B RBM25 RBM39 RBM5 RBMS1 RBPMS2 RCCD1 RDH10 REPIN1 REX1BD REXO5 RGS5 RHOBTB1 RNF121 RNF170 RNF185 RPAIN RPE RPL10A RPL21 RPL8 RPLP0 RPS19 RPS5 RPTOR RRM2B RSAD1 RSF1 RUSC1 RUVBL2 RWDD3 RYR2 S100PBP SAR1B SAT2 SCAF8 SCARB1 SCFD1 SCMH1 SCUBE1 SDHAF2 SEC13 SEC16A SEC22B SEC24B SEC24C SECISBP2 SELENBP1 SEMA3B SEMA3D SEPTIN2 SERF1B SERPINB6 SETD5 SETD7 SFI1 SFXN5 SH2D3A SH3GLB1 SHISA5 SIGMAR1 SIKE1 SIL1 SIN3A SIPA1L3 SIVA1 SKA3 SKP2 SLBP SLC10A3 SLC12A4 SLC16A6 SLC22A15 SLC22A3 SLC25A1 SLC25A16 SLC25A17 SLC25A22 SLC25A26 SLC25A35 SLC25A40 SLC25A43 SLC25A53 SLC26A6 SLC29A1 SLC29A2 SLC35A2 SLC35H1 SLC38A9 SLC39A14 SLC39A9 SLC46A1 SLC52A2 SLC5A5 SLC66A3 SLC6A9 SMAD2 SMAD6 SMCHD1 SMIM29 SNF8 SNRPN SNURF SON SPACA9 SPATS2 SPEG SPG7 SPIDR SPIN1 SPINK13 SPINT2 SPOCD1 SPON2 SPTBN2 SPTBN5 SRSF3 SRSF4 ST3GAL1 ST7L STAM STAT2 STK11IP STOX2 STPG1 STRIP1 STRN4 STT3A SUGP2 SUN1 SUPT5H SURF4 SYNCRIP SYT7 TAF1 TAF1A TAF1D TAF4 TAF5L TANC1 TANK TAPBP TARBP1 TATDN3 TBC1D2B TBC1D5 TBCE TBCEL TCF12 TCF25 TCIRG1 TCP11L1 TCTN1 TENT2 TEX30 TEX9 TFDP2 TFR2 THRAP3 THUMPD2 TIAL1 TICRR TIMM44 TIRAP TLE1 TLK2 TLN2 TM2D1 TMBIM4 TMBIM6 TMCC1 TMEM107 TMEM116 TMEM129 TMEM14B TMEM175 TMEM185A TMEM218 TMEM222 TMEM230 TMEM234 TMEM254 TMEM263 TMEM267 TMEM38B TMEM39B TMEM45A TMEM92 TMUB2 TNFAIP2 TNK2 TNRC6A TOB1 TOM1L2 TOMM40L TOP3A TOP3B TOP6BL TOR1AIP2 TOR2A TOR3A TPST1 TPST2 TRAPPC3 TRDMT1 TREX1 TRIP12 TRIP4 TRIQK TRMT2B TSC22D4 TSNARE1 TSPAN14 TSPAN8 TTC23 TTC3 TTYH3 TUBD1 TUFT1 TXNRD2 U2AF1L4 UBA1 UBAP2L UBE2D2 UBE2E3 UBE2G2 UBE2V1 UBLCP1 UBXN1 UBXN11 UBXN4 UBXN7 UCKL1 UGCG UGGT2 ULK3 UPF3A USP3 USP54 VAMP7 VASH1 VASP VEGFB VMP1 VPS36 VWDE WARS2 WASHC2A WBP1 WDPCP WDR54 WDR6 WDR62 WIPF2 WRNIP1 XIAP XPNPEP3 YBEY YIPF6 YPEL3 YTHDF3 YY1AP1 ZBTB34 ZBTB38 ZBTB41 ZDHHC21 ZDHHC6 ZER1 ZFAND5 ZFX ZFYVE27 ZKSCAN1 ZMIZ1 ZMYM4 ZNF106 ZNF121 ZNF133 ZNF138 ZNF222 ZNF232 ZNF300 ZNF320 ZNF326 ZNF33A ZNF33B ZNF343 ZNF346 ZNF395 ZNF419 ZNF431 ZNF432 ZNF438 ZNF45 ZNF484 ZNF506 ZNF530 ZNF551 ZNF565 ZNF584 ZNF615 ZNF652 ZNF696 ZNF707 ZNF75A ZNF782 ZSCAN20 ZSCAN32 ZSWIM5 ZWILCH ZYG11A ZYX ZZEF1
